Paper: PMC7380942
Source: Rummagene, which extracts columns of genes from supplementary tables. Genes are given as human symbols even where the study used another organism, and not in the table's order.

Column: elife-58165-supp1.docx-0-Supplementary_file_1_Quantitative_mass_spectrometry_data_by_Byrne_K_M_et_al_2016_used_to_populate_protein_abundances_in_our_mathematical_model
Caption: mechanistic mathematical model and populated it by quantitative mass spectrometry data on protein abundances (**Supplementary file 1**)  Quantitative mass spectrometry data by Byrne et al., 2016 used to populate protein abundances in the mathematical model
Genes (14): DIAPH1 DIAPH2 DIAPH3 PAK2 RAC1 RAC2 RHOA RHOC RHOF RHOG RHOT1 RHOT2 ROCK1 ROCK2
